Paper: PMC9284534
Source: Rummagene, which extracts columns of genes from supplementary tables. Genes are given as human symbols even where the study used another organism, and not in the table's order.

Column: Table1.XLS-gene-gene
Caption: Click here for additional data file
Genes (2101): IL13RA1, CBL, ARAF, RRP12, CR2, FSTL1, HSP90AA1, AXL, KANK2, ILDR1, PPP3CB, CXCL13, IKBKB, TLR7, CD3D, SPCS3, CALCR, GBP2, SEMA5A, RETN, DEFB132, EREG, NR2F6, BCL2L1, RGS1, BCL11B, RFXANK, RORB, FGFR3, PLA2G4A, DEFB104B, MCHR1, SSTR3, EPOR, NETO2, CRLF3, IFNA2, ESR2, CD55, GHRH, DEFA1, PTPN6, NEFL, PSMC3, CETN3, THEMIS2, HTATIP2, SLPI, AMBN, NR1D2, AHNAK, IL22RA1, GPRC5C, CTSS, TIMM13, KRT80, TREM1, FGR, INS-IGF2, CCRL2, TNFRSF12A, PARVG, IREB2, PDPN, ETV7, SERTAD2, TNFRSF10C, NPY, FGFRL1, CHST12, ADCY9, LCN1, IL23A, NR5A1, NFKB1, S1PR1, APOBEC3C, CTSZ, CD300E, S100P, TGFBRAP1, CHRNA6, PIK3R2, NEDD4, CLEC1A, GPI, CD3G, IFNA7, CADM1, ICAM3, PGC, NRG2, ICOS, DEFB128, DEFB112, PPP3R2, TCF7L2, TNFAIP6, HLA-DPB1, PIK3CA, IL17C, TNFAIP8, DPYD, CXCR4, JAK2, HIGD1A, ULBP2, TAL1, C5AR2, ALDH1A2, PAK4, CDKN3, LCN12, EIF2AK2, BLNK, UCN3, KDM4C, VAV2, FGF23, SAMSN1, ARHGAP30, ALOX15, BRIP1, GLP2R, SP1, GNRHR, IFNA8, SEMA3E, TMIGD2, IL12RB2, IFNA17, ALCAM, SCTR, INSL4, AGTR2, PF4, TGFB3, JUND, CRIPTO, IFIT2, CD28, LEFTY2, S100G, BECN1, LAG3, NPPC, S100A1, IFIT1, DEFB4B, EVI5, IFNA10, NFYB, S100A7A, CCR2, IL18BP, GAST, SEMG2, EZH2, SIGLEC6, LYN, WIPF1, KIR3DL2, TACR1, KLRC2, LEPR, LTBP3, OGFR, CNPY3, CD44, NRG1, CTSD, DYNLL1, NFATC2IP, IFNA16, NRAS, MS4A2, PPIA, IL17RD, APOBEC3G, NFE2L3, SIT1, THRB, IL10RB, SH2D1B, SIGLEC10, CD40LG, TLR4, KLRC3, CXCL17, CFL1, FZR1, NFKBIE, CREB3L4, ESRRG, FGF5, SLC22A17, GDF15, RNF125, HAVCR2, CD180, PTPRC, CXCL10, SEMA3D, ANXA6, BPIFB3, SERPINA3, CD247, MS4A6A, EGFR, ANK1, CCL3L3, RAF1, BTC, DEFB135, CALCB, LEPROT, GPR137B, GZMM, HTR2B, GDF9, CMTM5, CGB5, DUSP2, FLT4, IL2RA, ANXA1, ACTA1, MAGEH1, MUC4, PLXND1, IRAG2, HIVEP2, FABP2, RIGI, CCL18, TGFBI, IL12B, S100A5, MX2, BMP5, DEFB103A, ZNF282, CD14, PDE4B, DPP4, DEFB1, STAT3, PAX5, KRAS, SEMG1, IRF5, UPP1, ANGPT1, B3GALNT1, MLST8, IAPP, HAL, FGF21, DEFB106B, ESCO2, IL36R, GRIN1, CCL23, CCT6B, S100A8, SSTR2, IL9, CARD11, PROK2, LAIR2, FAS, VIPR1, IL11RA, HLA-DOB, CDNF, CFLAR, PHRF1, XPO6, DEFB106A, MRC1, BMI1, CHUK, ACTG1, CFH, PLAAT4, GPR171, PAEP, NMBR, NPTN, FGF4, OPRD1, CRTC2, CXCL8, TRPC4AP, EPO, AVPR1A, GCG, PDGFA, NR1H3, TREML1, ITGAV, IGFBP5, JAG1, BMPER, CNTFR, MSR1, ADIPOR2, TK2, PKD2L2, CLTB, PSMC4, HLA-DMB, HAPLN3, CD8A, SKIC2, VIPR2, ITGA2, RLN3, GIMAP7, MPZL1, ISM2, S100A10, VTCN1, TPT1, PDGFRB, NR2C2, RBP1, SEMA7A, ETS1, TNFRSF13B, NOX1, EBI3, PRC1, GSS, S100A4, PPARG, TNIP2, IL31RA, LAT, GALR2, RELB, BCL6, MAN1B1, KIR3DL1, ENC1, NRTN, APOL3, SYTL1, DCK, PDF, IL2RB, TIPE2, TUBB3, IFNK, PTGES, AHCYL2, CLCN5, AICDA, INHBC, MSTN, LSP1, ADIPOR1, IL3RA, GDF6, FASLG, SLAMF9, RNASEL, HDGF, TCHHL1, HNF4G, DEFB118, NFATC2, FOSL1, LONRF3, FCRL1, TAPBP, TLR9, UMODL1, GDF5, DCD, CX3CR1, LRSAM1, SPIB, GALR3, KIRREL3, AKT1, RNASE7, MTNR1A, SOCS3, PLSCR1, IL7R, ACVR2B, FURIN, MS4A1, TNFRSF4, LTBP2, CD226, CDC25C, PDGFB, TIRAP, RARG, PPP3R1, ERBB3, TBX21, PLTP, PDCD1LG2, CHGB, TCL1A, IFNB1, HLA-B, TNFSF8, VAMP5, ATP6V1A, NFKBIA, IL27RA, DDX17, GPER1, SEMA3F, GREM2, CYRIA, TM4SF19, ICAM1, NCR2, PPARA, SAV1, CCL24, VEGFC, PRDX1, CSF1R, IL12A, FGF11, F13A1, IL38, KLHL6, JAG2, MDK, IRF4, NOTCH3, ADAM28, ABTB1, DGKH, IL10, EIF4A1, CDH2, IL25, LAIR1, F2RL1, TNFSF13, CNR2, ADAR, CAPZA1, CXCR5, AZU1, CD59, WNT5B, IL15RA, LILRB5, HLA-DQB2, SEMA3C, CRHR1, DEFB123, CD302, PIK3CD, SEMA4C, CD151, C3AR1, CCR9, ANXA5, TMEM184C, CD276, LCN10, SLAMF1, CYLD, MAPK3, FAM3C, PIK3R3, ITGA9, TNFRSF1B, PTCRA, ANGPTL5, CD79A, PIK3R1, ANGPTL7, PTRH2, IL5RA, GNAI1, GIMAP4, AEN, PTGS2, PGLYRP4, DEFB130B, IFNAR1, GDF10, ELAVL1, GNRH1, ANKRD10, HLA-DQA2, CXCL12, CASP5, EDN1, OASL, CARD8, NUF2, SOS2, STING1, IFNGR2, BPIFB6, SHC3, SELPLG, CCN1, ACKR1, DEFB107B, CCL1, SORT1, CD1E, BTLA, PRF1, TXK, TOX4, IL17D, LILRA4, OBP2A, PROK1, IFNL1, MASP1, KLKB1, CD27, IFNL3, BDNF, CD200, SERPIND1, NCAM1, PIK3R5, ZC3HAV1, SETD7, FGF14, BATF, HS3ST3B1, HLA-DOA, KLRK1, SIGLEC5, PSMD4, DLEU7, SLC15A3, CGA, MIA, LAYN, ACADM, RABEP2, AIF1, CD84, CD69, SOX5, MMP9, DAB1, AMHR2, SIGLEC14, CTSE, DRC2, HLA-DPA1, DEFB116, PLD4, RABEP1, LTB, ZC3HAV1L, VAV1, ZCCHC2, FAM3B, SH2D6, TNFRSF17, TRAF3, UBASH3A, B2M, TMSB4X, CD40, TMBIM6, STAT5A, PLAT, ST3GAL6, SIGLEC9, INHBE, NTF3, TXLNA, CD38, FCAR, C1orf162, SLC7A7, MAPK14, RLN2, TNFSF10, PSMC5, EMP1, ILDR2, GUCA2A, RNF141, TNFRSF21, GHRL, OSMR, ADAM12, ZEB2, RAC1, BMP8B, USP9Y, GPR25, FGF10, CCL20, LGMN, PPY, PLCG1, DEFB136, PLEK, RNF128, CDK4, PSMD14, CSK, PDGFC, HSPA4, NR4A1, DEFA6, DBNL, INHA, ITIH2, CYP27B1, TRIM27, TINAGL1, GFPT2, CD300LF, GZMH, ACTN4, ABHD3, PTGES2, MAGED1, LACRT, NDRG1, BMP10, ACKR3, FCGR2B, RCSD1, DACH1, SLAMF6, LAX1, BACH2, CD200R1, TG, SFTPA2, CFP, ABCB1, PGR, IL19, IFNA21, STC1, BID, F12, ELANE, IFNGR1, PLXNC1, APOBEC3H, MLN, LAPTM4B, HLA-F, TAFA1, CYSLTR2, APOM, RUNX2, HDGFL3, TEK, F5, IRF7, PTGIR, PTH2, TAFA4, XCR1, BCL10, NR2C1, IFNA6, HSD11B1, ELMOD3, LRP1, ACKR4, PAK3, GPR183, BMPR2, CSH2, CD6, CHST2, PMP2, MAPT, CLEC11A, LAMC1, AGRP, SPP1, IL36G, EXOSC9, FST, IRF1, IL1RAPL2, CCNA1, CCL17, ACVR1C, MC5R, MZB1, ROBO3, TSLP, MOCOS, FGF1, SCGB3A1, ACTR3, OXTR, MICA, CXCL16, BPIFB1, DOC2B, NR2F2, ICAM2, PTGER3, WFDC2, ANGPTL6, FGF19, IL17RB, SLC29A3, STAT5B, NCR1, TGFB2, ARHGAP9, LCNL1, SRA1, RBP5, HEY1, SEMA3B, CETP, MMD, TGFBR1, EVI2B, DKK1, ARHGAP25, IL31, FABP4, BMP7, RASGRP3, DEFB131A, STAB1, DDX4, CCL4, CD177, MAPK8, IKBKE, BMP2, NOS1, IFI16, TNFAIP3, CNPY4, IFT80, FBXO30, CYSLTR1, RXFP1, PDCD6, IL34, CASP3, THADA, TGFB1, RBP4, OAS2, SLC25A37, TRANK1, BPIFB2, ZAP70, NGFR, CCL22, BANK1, ACO1, GPR146, ITGAL, ENTPD5, DEFB119, RAE1, DEFB130A, LEP, IL22RA2, AHCYL1, CCDC88A, LCN8, IL24, SIK1, STC2, LDB3, THBS1, HAMP, CCL8, TMSB15A, BTNL8, TAFA3, TAPBPL, NCK2, CCR5, SMAD4, GHRHR, HFE, RXFP3, IL6R, CD1D, FERMT3, FGF2, FABP12, STX4, LTF, CD96, RPL37A, DUSP14, PDIA4, IFITM2, CHST7, PILRA, ACSL4, CRTAM, FYN, MAP2K1, CBX6, AQP3, IL1A, IL1RAP, TMSB4Y, UBA52, NR4A2, CANX, CD22, TNFRSF11A, FCRL3, SPAG11A, C5, CNR1, PLCG2, ADORA2A, TIE1, RNF145, SEMA6D, FCRL4, FUCA1, IL36B, ACKR2, NRP1, LTBP1, BPIFA3, MC4R, IL17RA, CLIC3, RXRB, FRAT2, PROCR, PSMD5, KIR2DL3, RARA, FGF22, C1orf54, HLA-DQA1, IFNLR1, TNFRSF19, CLEC4C, INPP5D, TYK2, CD320, INSL6, CBLB, GPNMB, GLYR1, GMPR, GH2, ENG, MCHR2, DES, BMP15, GPR32, CD244, ITGA2B, PLAUR, ELMO2, METRNL, IGF2R, REG3G, ANGPTL3, CCR1, TACSTD2, CXCR2, MIF, BPIFA2, NODAL, DAPK2, P2RY2, BMP3, STAP1, LAMP2, TNFSF11, DEFA3, IVNS1ABP, CTSC, FGF3, MICB, CCL7, PADI4, SPINK5, HSPA2, DEFB114, EDNRA, CACYBP, IRF3, FGF18, CDC42, ADPRH, DUOX1, PRLH, HAVCR1, VNN1, SMAD2, RXRA, RARB, CREB5, FES, DEFB105A, GRSF1, OXT, CHST15, NCF1, C2CD4B, IL36RN, LIF, NFKBIB, CYBB, NGF, HTR3A, HTR1A, KLRG1, NPR3, CD74, TGFBR3, BLK, CGB3, CX3CL1, PMCH, PIK3CB, RPS24, CD8B, NR1H2, ITGAM, AMELX, SDC2, MC2R, LBP, PROC, SPAG11B, IFFO1, C1QC, PLXNA3, S100A3, PRLHR, LTC4S, CRHR2, CYP27A1, PTPRCAP, PTPRJ, CLIC2, LGR5, FGF13, P2RX7, MMP25, NLRC3, ORM1, NFYC, PTHLH, ATP6V1B2, FGF20, CDH1, KLRC4, RAC3, SEM1, DEFB131B, PRTN3, FGFR4, SIGLEC8, NR5A2, HDAC1, PLXNB2, HTR3C, P2RY10, ADAMTS3, APLN, APLNR, FPR2, IL17B, RSAD2, SEMA6A, IL1R1, NR3C1, NDFIP2, PTPN11, CCL11, LEAP2, BPIFB4, FGF9, CCL14, PTGDS, PSME2, PTH2R, IL1RN, AGER, VIP, CSH1, CXCR3, NPL, ESR1, KNG1, INHBB, CD2, PLXNA4, GATM, BMPR1B, PYY, TIPE1, TXNIP, PELO, GUSB, GMFG, EPPIN, MMP7, CDK5, FUT4, TFEC, TGFBR2, SLC35F2, BST2, GM2A, IFNA13, CFHR3, CIITA, CLEC5A, CGB2, CDHR1, JAK1, ATIC, LTB4R, FADD, CDC7, TGFB1I1, PSMD11, DAPK1, ADRB1, LPXN, GABARAP, SEMA3A, ASB2, OLR1, HTN1, SBDS, TSHR, ARHGAP10, HRH1, NR6A1, ENPP1, NCF4, CGB8, DLC1, RNASE2, PDK1, SFXN3, TNFSF4, MTNR1B, MAPK7, NLRP12, HHLA2, NFKBIZ, PSMB8, NR0B2, KLHL21, RDX, GLP1R, SLC6A4, GLIPR1, PML, CER1, PPP3CA, SELL, DDX55, MMP12, CHP2, PDE6C, PLXNB3, NTF4, TNFRSF25, SST, CEACAM8, PTK2B, SHC2, DAZAP2, CD101, CD7, NR3C2, IL23R, ULBP3, COLEC10, MAK, AQP9, NCKAP1L, FCGR3B, YBX2, RALGPS2, AKNA, LCN9, DCAF12, PF4V1, PTAFR, NR0B1, SLIT2, FABP9, TNFSF12, ALDH3A2, CALD1, PRSS23, CMTM2, PTGER4, ARTN, MAVS, IDH3A, KLRF1, NPR1, THPO, EIF2A, IL2, NEO1, CCL4L2, ABCD1, MAL, LCN6, HLA-C, EGR3, FFAR2, POMC, GCNT1, AKT2, PTX3, IRF9, HCST, LCN15, UCN, ALB, LTBR, CMTM3, LAMP3, TNFRSF14, IKZF2, KDM6B, TLR1, TBC1D10C, PVRIG, CD72, LCK, GDNF, CXCR1, F11R, PTGDR2, GSTA4, TRAF1, RYR1, SYK, HCLS1, HSPA6, FCGR2A, UBXN1, CCR6, ATP10D, TKFC, MAPK1, BTK, PGLYRP1, CMTM1, FABP6, BST1, DLL4, CMTM4, PENK, ISG20L2, CGB1, RTKN2, EIF1, SOCS2, TNFSF12-TNFSF13, CFHR1, WNT5A, RRAGB, INPP5F, DOCK11, IL37, CORO1A, SLC11A1, NRG3, FCGRT, IGF1, VTN, NRP2, GZMA, GEMIN6, SEMA4A, CD207, S100B, NAMPT, TNFRSF1A, TRAF3IP2, TOR2A, PSMD1, NR4A3, TNFRSF10D, CSPG5, FCN2, NTRK1, RPS9, ERAP2, HACL2, IL6ST, ELN, TYROBP, HLA-A, DMBT1, HSPA1B, CRTC3, GNRH2, COL5A3, CCNA2, CCN2, RBMS3, CD47, TNFRSF6B, TREML4, XCL1, SFTPD, PDIA3, CD109, MYC, FGF7, TNC, MYDGF, PTGS1, IFNE, PI3, DEFB107A, CD81, ITM2C, BMP1, TFRC, FCRLA, NOX5, CXCL3, REG1A, HLA-DMA, AIM2, CEBPA, RRAGD, PTH1R, UTS2, RBP2, S1PR2, ASGR2, GLUD1, ALDH9A1, CMKLR1, TNFSF14, SHC1, QRFP, CBLC, BRAF, SIGLEC1, DEFB125, DEFB105B, NENF, DEFB129, EDN3, RAET1G, DEFB124, CHIT1, PTGFR, FABP7, C1QB, ACVR1B, ERAP1, GRAP2, WFIKKN1, PLAC8, ORM2, CXCL9, PDGFD, UPK3A, BZW2, PHEX, LILRB3, TREM2, NCR3, IFNL2, NPFF, SEMA4D, IL20RB, CLEC17A, RETNLB, FOSB, APOBEC3F, B3GAT1, CSTA, IL15, KIR3DL3, CRH, IL21, CLEC4M, CCN3, CMA1, SH3KBP1, HSPA1A, CCL5, AVP, TNFRSF13C, EED, TAGAP, CHRM3, SSH1, NTS, PDIA2, ADCYAP1R1, CD1C, LCN2, AVPR1B, CLEC4A, ZYX, KLRD1, GDF1, PAK2, ITGA4, NUCB2, S100Z, STAC, CTSG, DEFB108B, TAFA2, MX1, TPK1, TAFA5, MNDA, CLEC9A, CD86, EPGN, FCER1G, IL11, PNOC, NR2E1, MYL6B, CLCF1, FGFR2, AHR, CLEC10A, GPSM3, PSMD3, CPA3, TYMP, ISG20, PCSK2, MPO, NDUFB9, HVCN1, NPPB, PANX1, SRC, ASGR1, DEPDC5, AREG, CD209, NFAT5, S100A13, HLA-DQB1, FTL, DHFR, EDN2, IL21R, RAET1E, IFITM3, BPIFA1, NR2E3, LRRC32, HSDL2, STAT1, IL12RB1, DEFB103B, CXCR6, CXCL1, CTF1, CAT, PGLYRP3, HS3ST1, NDP, SLIT1, TLR3, SIGLEC7, GH1, RAB27B, GPR65, TMED2, IFNG, BIRC5, GNLY, TAP1, BIRC3, TFR2, SIRPG, DEFB104A, TNFRSF9, S100A11, LIME1, DNAJC12, LALBA, HTR3E, CSNK2A2, LILRB1, CXCL2, GPR33, P2RY14, TPSAB1, CTSB, P2RX5, PTGER1, NR1I2, SOD1, CTLA4, GATA2, CRABP2, FRMD4A, MICAL3, BPIFC, TAC1, LRRC42, MARCKSL1, CSF1, IFNA5, SEMA4B, TNFRSF10A, CSTB, FABP1, RASGRP1, OGN, AGTR1, TEC, DEFB127, CYTH1, PSMC6, XRCC6, ECD, CSF3, CD3E, IL3, PGLYRP2, SCT, LIMA1, IL1R2, SLC35B3, IL27, GZMK, S100A16, REPS1, ICOSLG, CCL16, ANGPTL2, UNC93B1, SLC40A1, IL17F, ESRRA, HTR3B, FGF6, ADIPOQ, IL13RA2, ACP5, PAK6, INHBA, NAB1, CHGA, TPO, SEMA6C, BCL3, TRADD, GALP, PSMD8, SCARB1, SEMA3G, TNFSF18, INSL5, VAV3, LTA, CCL19, HLA-DRA, LIFR, SPNS1, RGS16, P2RY8, CLDN4, ANGPTL1, PQBP1, IL4, CD68, SLC10A2, ARG2, SASH3, AKT3, SDCBP, SORL1, PAK5, IL33, PSPN, COL23A1, IKZF1, COL4A4, TNFSF13B, AZGP1, OSGIN1, GREM1, RPS7, ACVR2A, SEC14L1, HMGB1, PDGFRA, ANKRD22, L1CAM, IKBKG, IL20RA, CRP, PSMD10, VEGFB, EGF, TMT1A, ITGB2, NR2F1, GPT2, CDH3, ILK, SEPTIN7, FGF17, DAB2, KDR, TRIM22, PRL, ANGPTL4, GATA3, CD63, F2R, CD37, HGF, PTK2, MGAM, INSL3, NAA16, COL4A1, IL18R1, PSMD13, CREB1, IL5, TYRO3, REL, HMOX1, RORC, KLHL7, LANCL1, MASP2, GRB2, CD48, LTB4R2, TNFAIP1, LGR6, GPHB5, LILRA5, BMP2K, FOXP3, TIGIT, SNURF, FSHB, TPM2, FCRL6, CASQ1, B3GALT2, VSIR, BBS12, SEMA4G, SSTR5, RLN1, THUMPD2, DUSP6, ITGB1, BCL2, NOD1, CLEC2D, BMP8A, CD274, PPBP, MEGF9, LST1, VGF, EIF3M, DEFB4A, MARCO, ITK, PDGFRL, AHSA1, IL9R, FGF8, GDF11, TLR2, IL2RG, TGFA, TNFSF15, UBR1, PLA2G2D, ILF3, LCORL, GAB3, PSMD2, IL33R, ADRM1, MAP2K2, IL17A, COLEC12, GMFB, OGT, FGF16, TNFRSF11B, NR1D1, CELA1, IL13, SEMA4F, ADAMTS12, DOCK9, HLA-DRB5, UCN2, MINPP1, PSMC1, FCRL5, RNASE3, CDK5R1, KIR2DL1, SP100, KITLG, HNMT, NKG7, LY9, MFAP3L, GKN1, CCNB1, FCER1A, ADA2, CST7, ZBTB38, SKAP1, EIF2AK3, FPR1, CCR4, RAC2, HTR3D, IL4I1, OAS3, IL10RA, DOK2, IDO2, BTN2A2, KLRC1, DOCK2, HLA-DRB1, FKBP4, SLA, HDAC9, EMP3, XCL2, DEFA4, IFI30, LIMS1, CKLF, PTGER2, NFATC4, FSHR, GRK2, SAA1, HTN3, PDCD1, TIPE3, OBP2B, IL17REL, CXCL6, RXFP2, HJV, GBP3, MAP3K8, GFAP, PLAU, TNFRSF8, ARHGAP15, CA2, CMTM8, SDC3, IL17RC, INSR, PORCN, PGF, TEX264, ISG15, FGA, FN1, CAMTA1, ADAM8, SEMA6B, TMSB10, MLNR, TBK1, MBP, ENDOU, CALCA, IFNAR2, BMPR1A, CCL2, IL18RAP, HOXA1, FCN1, CD1B, CNTF, MPEG1, CCL21, BMP6, CD53, LCP2, CCL13, ABCC4, CMTM6, CD52, PSME1, GPHA2, CRABP1, NOX4, UTS2B, IDO1, OFD1, PRLR, AMT, FCGR3A, ERI1, LGR4, IRF8, TRIM5, AMPD2, CD160, HDC, C5orf15, EDNRB, TRIB2, IL6, CTSL, DHX58, NR1H4, ARL1, HUNK, APOBEC3A, CRIM1, PTN, RORA, CSF2RB, GHSR, CALCRL, PI15, CSF2, SOCS1, CCL27, DEFB110, FGFR1, GLS2, CCL28, GDF7, NOD2, GNG7, ADAT2, CDA, IFIT3, IFITM1, SOS1, PIK3IP1, BRD8, VNN2, RAET1L, NFATC3, GCGR, IFNA14, PPP3CC, AR, PRDX2, A2M, IFNW1, HSPA5, LMNB1, AMH, C8G, TNFRSF18, LTBP4, MUC5AC, CAPG, CRLF1, ADM2, C2CD4A, PNPLA6, S100A6, BASP1, SSTR1, CD83, GDE1, CSF3R, NOL11, CLEC7A, ECPAS, GRN, FAM3D, CSRP2, LHB, AKR7A3, TNF, DEFB126, GZMB, GIPR, THRA, CD36, CCL26, RAB1A, CENPF, TMSB15B, OPRM1, ULBP1, CAMP, PHLDA1, HSPA1L, IFNA4, CCR3, IFIH1, CCL25, SIRPA, BTNL2, LGALS1, ENTPD1, KNTC1, DEFB113, HCK, CCR10, C5AR1, VIM, STAT4, MMP15, NLRX1, S100A2, TMPRSS3, CEACAM3, FCGR1A, ADRB2, KCNH2, CCND1, SECTM1, CD79B, GDF2, S100A7, TANK, CSF2RA, PLA2G2A, CASP1, PPARD, MAP3K14, ILF2, CD70, ITGB4, PCSK1, PSAP, PRKCB, IL36A, PSAT1, HRAS, NPPA, HSD17B11, GSK3B, CXCL11, COX7A2L, TAP2, SLURP1, TSHB, IL1RAPL1, INS, IL32, PIK3CG, SCG2, CD19, EXOC6, LTK, KIF11, LMBR1L, GAL, SH3BP2, EIF2AK4, HS3ST2, HNF4A, IL17RE, SEMA5B, TRAT1, ABCA1, GPR18, ILKAP, C3, CORT, ANGPT4, SFTPA1, CDC5L, LPA, FLT3, MC1R, LIPA, ACAP1, STAB2, FZD2, PLXNB1, CD33, APOD, KIR2DL4, LEFTY1, HELLS, TIPIN, LECT2, BTN3A2, FABP5, OSBPL1A, NUDT6, CMTM7, DEFB134, CPM, PRKCA, FKBP1A, RBP7, AVPR2, DYRK2, IGSF6, MANF, HRG, ROBO1, IL4R, KL, RAB38, NOS2, HLA-G, NOX3, HK3, FABP3, PRKCQ, IL16, SELE, SH2D1A, SDC4, PSMC2, S100A9, C1GALT1C1, MR1, IFNA1, MET, GIP, GPR17, GPR27, LMBR1, FLT3LG, AP3B1, GIMAP5, TRAF3IP3, SHC4, OSTN, RHOA, RFX5, ABAT, IL1B, ESRRB, EXO1, PSME3, SAA2, STK10, ARRB1, VCAM1, CSHL1, RXRG, TRH, HBEGF, IL22, CCL15, CSRP1, NFYA, MALT1, CD300LB, DEFA1B, LHCGR, DUOX2, STEAP4, PRKCG, ROBO2, IGF1R, AGT, HSPA8, CRLF2, CD58, DEFA5, MFNG, LYZ, GRP, OSM, HLA-E, PDYN, BPHL, R3HDML, CCR8, NCOA4, FCRL2, NCK1, MBL2, PLXNA2, FOS, CST4, MPL, PPP4C, HSP90AB1, TNFSF9, CCK, CGB7, PAK1, KSR1, KLF5, IL18, TRHR, NRG4, PTH, PSMD6, DAXX, RFXAP, ADM, ANOS1, IL26, LGALS9, IGF2, FIGNL2, PAG1, OAS1, MC3R, BPI, FLT1, SLC18A2, HS2ST1, TNFRSF10B, ZCRB1, ACVRL1, NR1I3, BMP4, ATM, KRT23, NMB, RALB, THBD, AIMP1, CCR7, GIMAP6, CD4, CD1A, RELA, IL7, FGF12, GHR, GDF3, DAPP1, VEGFD, HSPB6, TNFAIP2, CTBS, DEFB115, PGRMC2, CHP1, SDC1, ESM1, LY75, FUT5, PSMD7, ST8SIA4, DEFB121, TLR8, TMPRSS6, CCL3, JUN, NFATC1, CSE1L, S100A12, IL20, EIF2AK1, PTGDR, PLXNA1, UQCRB, CXCL14, APOH, CRYBB1, SELP, CD80, UBD, S100A14, CXCL5, CALR
